Gene lists read by software from the paper's tables and supplementary files (Rummagene). Names were converted to human gene symbols, whatever the organism studied; row order is not kept.

Genes (11): ATP5PF, F10, F11, F12, F2, F3, F5, F7, F8, F9, MAMLD1
Column: molecules-23-00895.nxml--No
Caption: including compound description, formula, retention time (RT), and characteristic fragment ions were showed in **Table 1**  Identification of flavonoids in the ECG extract by UFLC-Q-TOF-MS/MSF1F2F3F4F5F6F7F8F9F10F11F12F13F14F15F16F17F18

Paper: PMC6017061
